Paper: PMC12041266 (part 8 of 14)
Source: Rummagene, which extracts columns of genes from supplementary tables. Genes are given as human symbols even where the study used another organism, and not in the table's order.

Column: 41467_2025_59427_MOESM4_ESM.xlsx-GOBP_KOvWT-Unnamed_318
Genes (7): BCOR, TAF5L, CD34, ZNF587B, DEAF1, VEZF1, EGR4

Column: 41467_2025_59427_MOESM4_ESM.xlsx-GOBP_KOvWT-Unnamed_319
Genes (7): CAMTA1, PRMT6, NOP53, NCOA2, FOXF2, DEAF1, PEX2

Column: 41467_2025_59427_MOESM4_ESM.xlsx-GOBP_KOvWT-Unnamed_320
Genes (6): ZHX2, CAMTA1, PRMT5, IGF2, OLIG2, CAMTA2

Column: 41467_2025_59427_MOESM4_ESM.xlsx-GOBP_KOvWT-Unnamed_321
Genes (6): PRMT2, MSC, SMARCA5, ETV4, CAMTA2, TFEB

Column: 41467_2025_59427_MOESM4_ESM.xlsx-GOBP_KOvWT-Unnamed_322
Genes (6): KLF15, BTN3A2, PARP9, LIF, MSC, UBE2I

Column: 41467_2025_59427_MOESM4_ESM.xlsx-GOBP_KOvWT-Unnamed_323
Genes (6): ZHX1, MAGEA10, PARP9, NIBAN2, MICAL2, ETV5

Column: 41467_2025_59427_MOESM4_ESM.xlsx-GOBP_KOvWT-Unnamed_324
Genes (6): SMARCA2, SREBF2, ZFHX2, TNFRSF1A, RBM12B, BCL9L

Column: 41467_2025_59427_MOESM4_ESM.xlsx-GOBP_KOvWT-Unnamed_325
Genes (6): METTL23, VGLL4, TFAP2E, SMARCA4, UBE2I, HNRNPH3

Column: 41467_2025_59427_MOESM4_ESM.xlsx-GOBP_KOvWT-Unnamed_326
Genes (6): MAPT, SP100, HMGA1, ZFHX2, ELF1, GDF7

Column: 41467_2025_59427_MOESM4_ESM.xlsx-GOBP_KOvWT-Unnamed_327
Genes (6): TLR6, SATB1, EVX2, TP73, CREB1, AUTS2

Column: 41467_2025_59427_MOESM4_ESM.xlsx-GOBP_KOvWT-Unnamed_328
Genes (6): IRF3, TFAP2E, CSRNP1, TLR3, BMP7, RELA

Column: 41467_2025_59427_MOESM4_ESM.xlsx-GOBP_KOvWT-Unnamed_329
Genes (6): CAV1, CITED1, MYCBP, PURA, BMP2, ZNF639

Column: 41467_2025_59427_MOESM4_ESM.xlsx-GOBP_KOvWT-Unnamed_330
Genes (6): CITED2, MNT, ELF4, HMGA1, RELA, GCLC

Column: 41467_2025_59427_MOESM4_ESM.xlsx-GOBP_KOvWT-Unnamed_331
Genes (6): RXRA, AKR1B1, EVX2, IRF1, BHLHE40, PPP2CA

Column: 41467_2025_59427_MOESM4_ESM.xlsx-GOBP_KOvWT-Unnamed_332
Genes (5): RSF1, IRF2, PHF14, SUPT5H, CUX2

Column: 41467_2025_59427_MOESM4_ESM.xlsx-GOBP_KOvWT-Unnamed_333
Genes (6): BMP5, UBA2, IRF7, BRCA1, METTL4, CUX1

Column: 41467_2025_59427_MOESM4_ESM.xlsx-GOBP_KOvWT-Unnamed_334
Genes (6): BMP2, IRF5, HSF1, WASL, TCF4, APBB1

Column: 41467_2025_59427_MOESM4_ESM.xlsx-GOBP_KOvWT-Unnamed_335
Genes (6): APBB1, RPTOR, ARNT2, EAPP, BHLHE40, MELTF

Column: 41467_2025_59427_MOESM4_ESM.xlsx-GOBP_KOvWT-Unnamed_336
Genes (6): MYDGF, MXD1, MKRN2, NFYA, TBL1X, MET

Column: 41467_2025_59427_MOESM4_ESM.xlsx-GOBP_KOvWT-Unnamed_337
Genes (6): PHF14, CDX2, HDAC4, PHF19, NCOA1, NFYB

Column: 41467_2025_59427_MOESM4_ESM.xlsx-GOBP_KOvWT-Unnamed_338
Genes (6): UBA2, CEBPA, NCOA2, MAD2L2, CAVIN4, PRR7

Column: 41467_2025_59427_MOESM4_ESM.xlsx-GOBP_KOvWT-Unnamed_339
Genes (6): SREBF1, GARS1, HDAC5, PER1, LDB1, TCF4

Column: 41467_2025_59427_MOESM4_ESM.xlsx-GOBP_KOvWT-Unnamed_340
Genes (6): CEBPB, FOXD2, CHD8, MELTF, PDCL3, NEUROG3

Column: 41467_2025_59427_MOESM4_ESM.xlsx-GOBP_KOvWT-Unnamed_341
Genes (6): GTF2A2, MXD1, NDUFA13, CHD7, PER1, PRMT2

Column: 41467_2025_59427_MOESM4_ESM.xlsx-GOBP_KOvWT-Unnamed_342
Genes (6): HDAC2, KRT17, NCOA6, PRDM6, HMGB2, LDB1

Column: 41467_2025_59427_MOESM4_ESM.xlsx-GOBP_KOvWT-Unnamed_343
Genes (6): TRIML2, NUFIP1, NCOA3, LOXL3, CHD8, HMGB3

Column: 41467_2025_59427_MOESM4_ESM.xlsx-GOBP_KOvWT-Unnamed_344
Genes (6): TFE3, CHD4, PRDM2, TARDBP, USP16, CHD6

Column: 41467_2025_59427_MOESM4_ESM.xlsx-GOBP_KOvWT-Unnamed_345
Genes (6): HMGB2, CEBPE, CHD3, MEGF8, IL18, ARID4B

Column: 41467_2025_59427_MOESM4_ESM.xlsx-GOBP_KOvWT-Unnamed_346
Genes (6): NME2, HMGB3, PRDM8, HMGB1, PLAG1, BASP1

Column: 41467_2025_59427_MOESM4_ESM.xlsx-GOBP_KOvWT-Unnamed_347
Genes (6): EP300, CHD1, TFEB, JADE3, TAF9, CHD4

Column: 41467_2025_59427_MOESM4_ESM.xlsx-GOBP_KOvWT-Unnamed_348
Genes (6): BCL7A, LRP5, OSR2, PRDM2, CHD3, PARP9

Column: 41467_2025_59427_MOESM4_ESM.xlsx-GOBP_KOvWT-Unnamed_349
Genes (6): NLRC5, SFR1, HMGB1, MORC3, JADE2, SREBF2

Column: 41467_2025_59427_MOESM4_ESM.xlsx-GOBP_KOvWT-Unnamed_350
Genes (6): CELSR2, UCHL5, KDM2B, FOXK2, BCL7B, CHD1

Column: 41467_2025_59427_MOESM4_ESM.xlsx-GOBP_KOvWT-Unnamed_351
Genes (6): GET1, ZNF85, FBXW11, BCL7A, MOSPD1, RGMA

Column: 41467_2025_59427_MOESM4_ESM.xlsx-GOBP_KOvWT-Unnamed_352
Genes (6): LRRFIP1, TOX3, RAG1, BCL7B, ARID5A, RNF4

Column: 41467_2025_59427_MOESM4_ESM.xlsx-GOBP_KOvWT-Unnamed_353
Genes (6): NR2C2, TOX2, GET1, ARHGEF11, OSR2, ARID5B

Column: 41467_2025_59427_MOESM4_ESM.xlsx-GOBP_KOvWT-Unnamed_354
Genes (6): KCTD1, TBXT, HGS, MYBL2, NCOA7, TGIF2

Column: 41467_2025_59427_MOESM4_ESM.xlsx-GOBP_KOvWT-Unnamed_355
Genes (6): MYADM, TIMELESS, LRRFIP1, MUC1, RBM15, MAPRE3

Column: 41467_2025_59427_MOESM4_ESM.xlsx-GOBP_KOvWT-Unnamed_356
Genes (6): MATR3, DACT1, PPID, MAPK7, GLRX2, ARHGEF2

Column: 41467_2025_59427_MOESM4_ESM.xlsx-GOBP_KOvWT-Unnamed_357
Genes (6): ETV4, PSMD10, TLR3, RBM14, IFI16, LMX1B

Column: 41467_2025_59427_MOESM4_ESM.xlsx-GOBP_KOvWT-Unnamed_358
Genes (6): TCF7, ETV5, TGIF2, DDX5, SP100, ATOH8

Column: 41467_2025_59427_MOESM4_ESM.xlsx-GOBP_KOvWT-Unnamed_359
Genes (5): BUD31, PSEN1, ETV7, NRIP1, DOT1L

Column: 41467_2025_59427_MOESM4_ESM.xlsx-GOBP_KOvWT-Unnamed_360
Genes (6): PEX2, ELF1, WAS, DEAF1, NTS, E2F1

Column: 41467_2025_59427_MOESM4_ESM.xlsx-GOBP_KOvWT-Unnamed_361
Genes (6): RELA, SUDS3, TAF5L, CREB1, E2F2, OLIG2

Column: 41467_2025_59427_MOESM4_ESM.xlsx-GOBP_KOvWT-Unnamed_362
Genes (6): RELB, SETBP1, ZFP36L1, MAGEA10, E2F3, ETV4

Column: 41467_2025_59427_MOESM4_ESM.xlsx-GOBP_KOvWT-Unnamed_363
Genes (6): ETV5, RXRB, BPTF, IRF3, E2F7, FGF20

Column: 41467_2025_59427_MOESM4_ESM.xlsx-GOBP_KOvWT-Unnamed_364
Genes (6): RXRA, ETV7, SMAD2, MSC, ELF4, MAPK3

Column: 41467_2025_59427_MOESM4_ESM.xlsx-GOBP_KOvWT-Unnamed_365
Genes (6): ELF1, HSPA8, HSF1, IRF1, FGF23, TBX1

Column: 41467_2025_59427_MOESM4_ESM.xlsx-GOBP_KOvWT-Unnamed_366
Genes (6): APBB1, CREB1, RNF20, BPTF, SMAD4, CRY2

Column: 41467_2025_59427_MOESM4_ESM.xlsx-GOBP_KOvWT-Unnamed_367
Genes (6): BTNL9, TBL1X, PRRX1, IRF3, NIBAN2, IRF2

Column: 41467_2025_59427_MOESM4_ESM.xlsx-GOBP_KOvWT-Unnamed_368
Genes (6): TAF13, RTRAF, ELF4, IRF7, TGFB1, UBE2I

Column: 41467_2025_59427_MOESM4_ESM.xlsx-GOBP_KOvWT-Unnamed_369
Genes (6): ARNT2, CNBP, IRF5, IRF1, CBX5, WNT3A

Column: 41467_2025_59427_MOESM4_ESM.xlsx-GOBP_KOvWT-Unnamed_370
Genes (6): NPM1, CRY2, TAF11, EPHX2, POU2F1, RBM23

Column: 41467_2025_59427_MOESM4_ESM.xlsx-GOBP_KOvWT-Unnamed_371
Genes (6): ZP3, IRF2, FOXJ2, TGFB1, NONO, CDX2

Column: 41467_2025_59427_MOESM4_ESM.xlsx-GOBP_KOvWT-Unnamed_372
Genes (6): NFYA, HMGA1, CBX3, IRF7, TAF9, CDC5L

Column: 41467_2025_59427_MOESM4_ESM.xlsx-GOBP_KOvWT-Unnamed_373
Genes (6): RNF4, MEIS2, NFYB, IRF5, MSN, CAV1

Column: 41467_2025_59427_MOESM4_ESM.xlsx-GOBP_KOvWT-Unnamed_374
Genes (6): TAF9, GRHL3, CBX2, ACVR2A, ACVR1B, TDRD7

Column: 41467_2025_59427_MOESM4_ESM.xlsx-GOBP_KOvWT-Unnamed_375
Genes (6): KLF2, BMP7, GRIN1, NONO, RNF2, RNF4

Column: 41467_2025_59427_MOESM4_ESM.xlsx-GOBP_KOvWT-Unnamed_376
Genes (6): MAD2L2, CAND2, MEIS1, RNF2, PTCH1, COQ7

Column: 41467_2025_59427_MOESM4_ESM.xlsx-GOBP_KOvWT-Unnamed_377
Genes (5): MTA1, CLK3, TNIP1, CBX1, GARS1

Column: 41467_2025_59427_MOESM4_ESM.xlsx-GOBP_KOvWT-Unnamed_378
Genes (5): BMP2, ASXL2, HMGA1, PER1, MXI1

Column: 41467_2025_59427_MOESM4_ESM.xlsx-GOBP_KOvWT-Unnamed_379
Genes (5): TAF8, TBX20, PRKRA, BHLHE40, SUPT5H

Column: 41467_2025_59427_MOESM4_ESM.xlsx-GOBP_KOvWT-Unnamed_380
Genes (5): ATOH8, TAF7, FGF18, TCEA1, BMP7

Column: 41467_2025_59427_MOESM4_ESM.xlsx-GOBP_KOvWT-Unnamed_381
Genes (6): CRYM, CAMK1, SMAD7, CNTN1, VHL, TAF6

Column: 41467_2025_59427_MOESM4_ESM.xlsx-GOBP_KOvWT-Unnamed_382
Genes (5): BMP2, ERCC6, GNB3, EPOP, FOXA3

Column: 41467_2025_59427_MOESM4_ESM.xlsx-GOBP_KOvWT-Unnamed_383
Genes (6): PAXBP1, FOXA2, ACVR2A, GRSF1, YY1AP1, GCLC

Column: 41467_2025_59427_MOESM4_ESM.xlsx-GOBP_KOvWT-Unnamed_384
Genes (5): PFKM, TEF, NEUROG3, PHF19, DAP

Column: 41467_2025_59427_MOESM4_ESM.xlsx-GOBP_KOvWT-Unnamed_385
Genes (5): CRTC2, NR4A3, TNIP1, LPIN2, GSK3B

Column: 41467_2025_59427_MOESM4_ESM.xlsx-GOBP_KOvWT-Unnamed_386
Genes (6): BHLHE40, TAF7, CARM1, RBMX, CRTC1, USP36

Column: 41467_2025_59427_MOESM4_ESM.xlsx-GOBP_KOvWT-Unnamed_387
Genes (6): PRDM2, TAF6, PHF14, EOLA1, LPIN3, TAF7

Column: 41467_2025_59427_MOESM4_ESM.xlsx-GOBP_KOvWT-Unnamed_388
Genes (6): SSBP4, TAF6, MYRFL, CHD7, ERCC6, UBA2

Column: 41467_2025_59427_MOESM4_ESM.xlsx-GOBP_KOvWT-Unnamed_389
Genes (5): ERCC6, CHD6, MXD1, HOXA10, RB1

Column: 41467_2025_59427_MOESM4_ESM.xlsx-GOBP_KOvWT-Unnamed_390
Genes (5): RB1, FGFR2, CHD4, EP300, MAML1

Column: 41467_2025_59427_MOESM4_ESM.xlsx-GOBP_KOvWT-Unnamed_394
Genes (5): YBX3, FBXW11, ELK1, THRA, GABPB1

Column: 41467_2025_59427_MOESM4_ESM.xlsx-GOBP_KOvWT-Unnamed_395
Genes (5): LMO7, ELK1, AFF1, PHB2, CHD8

Column: 41467_2025_59427_MOESM4_ESM.xlsx-GOBP_KOvWT-Unnamed_397
Genes (5): LMX1B, ZC3H7A, HMGB2, RRP8, BACH2

Column: 41467_2025_59427_MOESM4_ESM.xlsx-GOBP_KOvWT-Unnamed_398
Genes (5): ZC3H7B, BACH2, CBY1, AKNA, ELK3

Column: 41467_2025_59427_MOESM4_ESM.xlsx-GOBP_KOvWT-Unnamed_399
Genes (5): RPL6, CHD4, FLOT2, PSEN1, DCAF6

Column: 41467_2025_59427_MOESM4_ESM.xlsx-GOBP_KOvWT-Unnamed_400
Genes (5): CHD3, ELK3, KDM6A, ZXDA, TAF5L

Column: 41467_2025_59427_MOESM4_ESM.xlsx-GOBP_KOvWT-Unnamed_401
Genes (5): HMGB1, ZMIZ1, DEAF1, KDM6B, ZXDA

Column: 41467_2025_59427_MOESM4_ESM.xlsx-GOBP_KOvWT-Unnamed_402
Genes (5): TGIF2, ZMIZ1, NR2E3, ZSCAN32, EP400

Column: 41467_2025_59427_MOESM4_ESM.xlsx-GOBP_KOvWT-Unnamed_403
Genes (5): IRF2BPL, ZSCAN32, CREB3L2, GLRX2, CAMTA2

Column: 41467_2025_59427_MOESM4_ESM.xlsx-GOBP_KOvWT-Unnamed_404
Genes (5): RPRD1B, JUNB, WNT16, BCL7A, CREB3L2

Column: 41467_2025_59427_MOESM4_ESM.xlsx-GOBP_KOvWT-Unnamed_405
Genes (5): JUNB, BCL9L, GET1, DNM2, HOXA5

Column: 41467_2025_59427_MOESM4_ESM.xlsx-GOBP_KOvWT-Unnamed_406
Genes (5): HOXA4, LRRFIP1, BPTF, HOXA5, ACTA2

Column: 41467_2025_59427_MOESM4_ESM.xlsx-GOBP_KOvWT-Unnamed_407
Genes (5): RNF111, SMAD2, DACT1, RBL2, MED1

Column: 41467_2025_59427_MOESM4_ESM.xlsx-GOBP_KOvWT-Unnamed_408
Genes (5): CDK5RAP2, ZNF165, ACTA1, KLF10, SMAD4

Column: 41467_2025_59427_MOESM4_ESM.xlsx-GOBP_KOvWT-Unnamed_409
Genes (5): KLF11, NIBAN2, SETBP1, MED8, HOXA4

Column: 41467_2025_59427_MOESM4_ESM.xlsx-GOBP_KOvWT-Unnamed_410
Genes (5): POU2F1, MED1, MED4, RBM15, IRF2

Column: 41467_2025_59427_MOESM4_ESM.xlsx-GOBP_KOvWT-Unnamed_411
Genes (5): ZNF165, TGIF2, TGFB1, RBM20, MED6

Column: 41467_2025_59427_MOESM4_ESM.xlsx-GOBP_KOvWT-Unnamed_412
Genes (5): DAPK3, PEX2, ZNF195, AUTS2, HCFC1

Column: 41467_2025_59427_MOESM4_ESM.xlsx-GOBP_KOvWT-Unnamed_413
Genes (5): TAF9, ETV5, MED8, WNT3A, MED7

Column: 41467_2025_59427_MOESM4_ESM.xlsx-GOBP_KOvWT-Unnamed_414
Genes (5): HOXB9, HMGA1, MED4, ETV7, RNF8

Column: 41467_2025_59427_MOESM4_ESM.xlsx-GOBP_KOvWT-Unnamed_415
Genes (5): ZSCAN20, MED6, CREB1, SUPT5H, ACVR1B

Column: 41467_2025_59427_MOESM4_ESM.xlsx-GOBP_KOvWT-Unnamed_416
Genes (5): IRF1, ZSCAN21, NR2C2, HCFC1, POU2F2

Column: 41467_2025_59427_MOESM4_ESM.xlsx-GOBP_KOvWT-Unnamed_417
Genes (5): BMP7, CRY2, PTHLH, HOXB3, DKK3

Column: 41467_2025_59427_MOESM4_ESM.xlsx-GOBP_KOvWT-Unnamed_418
Genes (5): BMP5, RNF2, PRKD2, IRF2, MED7

Column: 41467_2025_59427_MOESM4_ESM.xlsx-GOBP_KOvWT-Unnamed_419
Genes (5): IRF7, NFKBIA, AURKA, ZSCAN26, HOXB9

Column: 41467_2025_59427_MOESM4_ESM.xlsx-GOBP_KOvWT-Unnamed_420
Genes (5): ZP3, SEM1, ZSCAN25, MTA1, ZSCAN20

Column: 41467_2025_59427_MOESM4_ESM.xlsx-GOBP_KOvWT-Unnamed_421
Genes (5): ZSCAN21, NR4A1, MOSPD1, MAML3, TDG

Column: 41467_2025_59427_MOESM4_ESM.xlsx-GOBP_KOvWT-Unnamed_422
Genes (5): HOXB8, ATOH8, BMP2, HOXB3, NR2C2

Column: 41467_2025_59427_MOESM4_ESM.xlsx-GOBP_KOvWT-Unnamed_423
Genes (5): ZNF398, VHL, RNF2, MRGBP, PRKCQ

Column: 41467_2025_59427_MOESM4_ESM.xlsx-GOBP_KOvWT-Unnamed_424
Genes (5): KLRG1, ZSCAN26, MUC1, ZNF395, NR4A3

Column: 41467_2025_59427_MOESM4_ESM.xlsx-GOBP_KOvWT-Unnamed_425
Genes (5): MTA1, CAPRIN2, TCFL5, ZSCAN25, SRCAP

Column: 41467_2025_59427_MOESM4_ESM.xlsx-GOBP_KOvWT-Unnamed_426
Genes (5): WNT11, TCF7L1, CTBP1, HOXB8, MKRN2

Column: 41467_2025_59427_MOESM4_ESM.xlsx-GOBP_KOvWT-Unnamed_427
Genes (5): PRKDC, ZNF398, ATOH8, UBA2, NOS2

Column: 41467_2025_59427_MOESM4_ESM.xlsx-GOBP_KOvWT-Unnamed_428
Genes (5): USP22, ZNF395, HIF1A, TCF4, MXI1

Column: 41467_2025_59427_MOESM4_ESM.xlsx-GOBP_KOvWT-Unnamed_429
Genes (5): SRCAP, DTNBP1, TBX20, MELTF, MTDH

Column: 41467_2025_59427_MOESM4_ESM.xlsx-GOBP_KOvWT-Unnamed_430
Genes (5): CTBP1, NRIP1, FGFR2, GALR3, YY1AP1

Column: 41467_2025_59427_MOESM4_ESM.xlsx-GOBP_KOvWT-Unnamed_431
Genes (5): PRDM16, MAPK11, CRYM, XPC, KDM5A

Column: 41467_2025_59427_MOESM4_ESM.xlsx-GOBP_KOvWT-Unnamed_432
Genes (5): PRDM11, ZSCAN12, SNCA, KANSL1, LDB1

Column: 41467_2025_59427_MOESM4_ESM.xlsx-GOBP_KOvWT-Unnamed_433
Genes (5): TCFL5, THRA, ALX1, CARM1, HIF1A

Column: 41467_2025_59427_MOESM4_ESM.xlsx-GOBP_KOvWT-Unnamed_434
Genes (5): HOXC9, SPEN, MTDH, CHD8, TSLIG3B

Column: 41467_2025_59427_MOESM4_ESM.xlsx-GOBP_KOvWT-Unnamed_435
Genes (5): NKX2-5, ZNF180, PRDM16, CHD6, KRAS

Column: 41467_2025_59427_MOESM4_ESM.xlsx-GOBP_KOvWT-Unnamed_436
Genes (5): ZSCAN16, ATP13A2, ZSCAN12, MEIS2, HMGB2

Column: 41467_2025_59427_MOESM4_ESM.xlsx-GOBP_down_KOvWT-Unnamed_8
Genes (32): C1QBP, AIMP1, PUS3, CCT6A, RBM25, LTV1, CCT2, UBE2F, HNRNPA3, CHTOP, NCBP2, UTP15, NPM1, ZCCHC8, POP5, RWDD1, PSMA5, CCNH, DDX18, MRPS17, PNPT1, RNASEH2B, PSMD10, NDUFA8, DDX42, CENPU, AVEN, ENY2, COX19, RPL5, FKBP1A, VBP1

Column: 41467_2025_59427_MOESM4_ESM.xlsx-GOBP_down_KOvWT-Unnamed_9
Genes (38): CHRNA7, HSP90AB1, TRMT112, CCT2, SRP19, ANP32A, SSB, NDUFB6, GARS1, DCUN1D4, ANAPC7, FASTKD1, COX7B, NPM1, PSMB7, DTX3L, NCBP2, SAP18, TBCE, NUFIP1, KHDRBS3, DDX42, PPIL1, MKKS, MGME1, PSMD14, MRPS15, POP5, NSA2, ATXN1, RPL5, CHTOP, LSM1, CWC25, COX16, TIMMDC1, PSMD10, PNPT1

Column: 41467_2025_59427_MOESM4_ESM.xlsx-GOBP_down_KOvWT-Unnamed_10
Genes (47): CPSF3, FASTKD1, THUMPD2, NCBP2, CSE1L, CCNH, PFDN1, ANP32A, NPM1, RPS7, PSMD14, MRPS35, SRSF6, PSMB7, SSB, DHX9, MRPS15, BLM, NDUFA5, RPL21, CWC27, GMNN, DCUN1D2, LARP7, HIGD1A, MTERF2, NDUFB6, CWC25, EIF2B3, CSTF3, U2AF1, POP4, MRPL1, PPIG, LSM1, TRMT10C, CENPW, SNAP23, RARS1, NOP16, HSP90AB1, ARL6IP1, TCP1, RPL5, PET100, PSMA3, DIMT1

Column: 41467_2025_59427_MOESM4_ESM.xlsx-GOBP_down_KOvWT-Unnamed_11
Genes (46): RBX1, NDUFA5, RPL34, TFAM, PAK1IP1, PPA1, NCBP2, RPS7, FASTKD3, CPSF3, CSTF3, CUL3, GTF2F2, KGD4, FASTKD1, SRSF1, HLA-A, DHX9, NDUFA12, PFDN2, SYNCRIP, BAG2, PSMD14, RPL21, RNF7, FHL1, PSMD6, MAGOHB, WDR75, POP4, CETN2, PSMA4, MIS18A, RBMX, CCT8, PRDX6, UQCRB, TRMT10C, LARP7, HSPA4, PSMA5, CWC27, TPRKB, NIFK, TBCC, STRADB

Column: 41467_2025_59427_MOESM4_ESM.xlsx-GOBP_down_KOvWT-Unnamed_12
Genes (51): RPS27L, SYNCRIP, MRPL18, TSEN15, MAK16, COX17, NDUFB4, CPSF3, NDUFA5, TAPBP, RPL9, FASTKD3, NDUFA12, RPP40, SRSF1, HNRNPM, YARS2, CCT5, VEGFA, PSMG1, SRSF10, SNRPG, CDKAL1, RBM3, UBE2E1, RBX1, RPL7L1, YWHAZ, THOC1, SLC25A33, GMNN, SRPK1, U2AF1, PSMA3, RPL34, CCT8, TBCA, MAGOH, CENPI, PSMB7, NOP16, MACROH2A1, NARS2, PSMB5, NIP7, RPS7, RPL23, RIOK2, PPIL3, NAE1, PFDN4

Column: 41467_2025_59427_MOESM4_ESM.xlsx-GOBP_down_KOvWT-Unnamed_13
Genes (47): MAK16, RPL34, TSEN2, PSMA1, SYNCRIP, PCBP1, PPIA, RPF2, NDUFB3, THOC1, PAK1IP1, RBX1, TARS1, MRPL18, YARS2, MACROH2A1, SRSF7, NDUFAF1, TEFM, PARK7, RPL6, RPL9, PET117, RPL23, PSMA5, MAGOH, PSMD6, GNL3, RPP38, HJURP, EIF4ENIF1, NDUFB4, CCT5, SSU72, CWC22, NUTF2, RBM3, NDUFA12, RPP40, PSMA4, RIOK1, PFDN6, SRSF1, U2AF1, BAZ1A, NSUN6, MRPL19

Column: 41467_2025_59427_MOESM4_ESM.xlsx-GOBP_down_KOvWT-Unnamed_14
Genes (43): NUTF2, COX17, TARS1, COA5, RPL6, RPL23, PTBP2, GTF3A, CENPL, PSMB1, PSMA3, RPF2, DARS1, CWC22, THOC2, PSMA5, COA6, ATXN1, TTF1, SFPQ, TSLIG1, RNF8, PPID, MRPL16, RBM3, HNRNPA2B1, NOVA1, TRMT1, PFDN6, NDUFA2, NDUFB3, GEMIN6, NDUFB4, U2AF1, PSMB7, SNRPD3, EXOSC9, NOC2L, RPL9, NIP7, PSMB5, THOC1, RPL22

Column: 41467_2025_59427_MOESM4_ESM.xlsx-GOBP_down_KOvWT-Unnamed_15
Genes (44): SYNCRIP, RPL22, MRPL1, ITGB3BP, RPL9, EXOSC9, EXOSC8, DDX39B, NDUFA2, MALSU1, PSMA4, NCBP2, C1QBP, NKTR, VARS1, DARS1, SRP14, PSMB7, NDUFA1, U2AF1, THOC2, PCBP1, GTF2H5, RRS1, GTF3A, SNRPE, MRPS31, HSPD1, MRPL32, CENPL, PSMD6, H3-3A, LSM5, ELP5, YARS2, PSME4, PSMA1, MAGOHB, NDUFB3, HNRNPD, WDR12, COA5, CDKAL1, SNRPD3

Column: 41467_2025_59427_MOESM4_ESM.xlsx-GOBP_down_KOvWT-Unnamed_16
Genes (43): PURA, NDUFA2, FKBP5, RPL6, SNRPD3, ORC6, LSM3, NOVA1, RPL14, MRPL13, TAF1D, NCBP2, GTF2F2, THOC7, ZC3H12A, POLR2H, NUCLEOLIN, NDUFA1, VARS1, MALSU1, EXOSC8, TRIT1, CENPS, THOC2, TMA7, SRP14, NSUN6, RBM3, NOC2L, RIDA, PSMD6, MRPL39, WARS2, NDUFB1, LUC7L, ATXN1, PSMA3, PSMD14, EXOSC9, ITGB3BP, ASF1A, MAGOHB, RPL9

Column: 41467_2025_59427_MOESM4_ESM.xlsx-GOBP_down_KOvWT-Unnamed_17
Genes (39): EXOSC8, SNRPF, ALKBH8, SFPQ, LSM2, RPL14, PSMC1, RPF2, MAGOHB, RIOK2, RPL6, WARS2, POLR2H, NDUFA1, PSMA4, BRIX1, THOC7, RRP36, NDUFC2, OMA1, CWC22, MRPL42, CENPS, MAGOH, POLR1B, MRPS10, THOC1, PSMB5, RPL9, ITGB3BP, NOC2L, TRMT1, CNOT7, DDX39B, PSMA3, HNRNPC, FARSB, YARS2, PSMD6

Column: 41467_2025_59427_MOESM4_ESM.xlsx-GOBP_down_KOvWT-Unnamed_18
Genes (38): WDR12, NDUFB1, EXOSC3, PSMA3, EXOSC9, SNRPG, PSMA4, ADAT2, NXT2, KIN, NUP50, RPF2, ORC3, TSEN2, MAGOH, RRP36, POLR1C, THOC2, PSMB5, RPL6, MRPL32, RPL14, NDUFC2, MRPL14, RIOK1, SYNCRIP, THOC7, PSMA1, HNRNPA1, FARSB, PET117, PSME4, CENPS, SRP9, DDX39B, KPNA2, NDUFC1, SNRPD3

Column: 41467_2025_59427_MOESM4_ESM.xlsx-GOBP_down_KOvWT-Unnamed_19
Genes (39): RPL6, WDR12, RRP36, ORC3, ATXN1, PSMB5, ORC6, NDUFC1, UTP14A, TARBP1, SRP9, EXOSC8, ELP5, SPCS3, MAGOH, GTF2F2, NDUFV2, PSMB1, NDUFB1, DDX39B, SNRPG, NUP50, MRPL58, HNRNPA2B1, EXOSC3, MRPL32, MRPL3, SRSF10, POLR2K, TRA2A, RPS18, SFPQ, LYAR, HNRNPA1, NDUFS5, NCBP2, EIF3M, PSMA1, MPHOSPH10

Column: 41467_2025_59427_MOESM4_ESM.xlsx-GOBP_down_KOvWT-Unnamed_20
Genes (34): NDUFC1, H3-3A, NSA2, PABPC4, RBMX, PSMC1, NDUFAF1, LUC7L3, THOC7, ABT1, UTP14A, TRIT1, MRPL42, PSMA4, UTP15, LYAR, DDX39B, HNRNPA3, RIDA, SRSF3, MAGOH, RPS18, NDUFAF7, SPCS2, PSMB1, RPL14, BYSL, MRPL13, PSMA1, COA5, RIOK2, TRMT112, SNRPE, HNRNPA2B1

Column: 41467_2025_59427_MOESM4_ESM.xlsx-GOBP_down_KOvWT-Unnamed_21
Genes (36): NPM1, PSME4, TRMT112, RP9, ADAT2, MRPL32, PSMC1, POLR2K, RIOK1, MRPL1, MAGOH, SNRPD3, NDUFA8, SRSF3, PSMB5, XRCC5, NDUFS5, PNPT1, RPS18, SDHD, NDUFV2, SAP18, TRMT13, MRTO4, SRSF5, RPL21, EXOSC9, EXOSC3, HNRNPA2B1, THOC1, KIN, RPL14, GEMIN6, DCAF13, UTP14A, RPS20

Column: 41467_2025_59427_MOESM4_ESM.xlsx-GOBP_down_KOvWT-Unnamed_22
Genes (34): PSMC1, SSR1, SRSF5, RPL14, SRSF6, ZC3H14, TIMMDC1, PSMA1, PSME4, NDUFAF4, RTRAF, PSMB1, SNRPA1, SNRPG, SFPQ, MRTO4, EXOSC3, SRPK1, EXOSC1, MRPL3, SNRPF, LSM1, SEC61B, COX5B, SNRPE, H2BC5, NCBP2, NSRP1, NUP35, SRSF3, RPL21, RAN, RPL22L1, RPS7

Column: 41467_2025_59427_MOESM4_ESM.xlsx-GOBP_down_KOvWT-Unnamed_23
Genes (33): SRSF6, RPS24, MRPL2, UTP11, HNRNPA1, PABPC4, LYAR, ELOC, PSMB1, CDC16, SRSF5, RRS1, ZC3H12A, NAP1L3, NABP1, RPL19, RPL14, ORC3, POLR2H, COX6C, MRPL42, TMEM126A, SNRNP48, NUP35, RPS7, SNRPE, RPS20, DCAF13, LSM5, NDUFA5, EXOSC1, DDX39B, SNRPA1

Column: 41467_2025_59427_MOESM4_ESM.xlsx-GOBP_down_KOvWT-Unnamed_24
Genes (32): ANAPC4, UTP14A, COX7C, THOC1, HEATR3, MAGOHB, PSMC1, H2BC18, SNRPF, SRSF7, RPL21, SRSF5, ZC3H15, PSME4, SEC62, SNRPD3, HNRNPA1, IMP3, RPL19, POLR2K, UTP15, SRSF6, NDUFAF2, RRS1, TRMT112, SNRPG, NCBP2, MRPL2, RPS18, MTRF1, PET100, NPM1

Column: 41467_2025_59427_MOESM4_ESM.xlsx-GOBP_down_KOvWT-Unnamed_25
Genes (31): RRP36, UTP15, NOP58, MTRF1, PPIG, EXOSC8, HNRNPA1, YWHAZ, SRSF3, DCAF13, RPL14, SRSF6, EIF4E, NDUFAF3, RPS24, RPL26L1, SRSF7, PSME4, HEATR3, SNRPF, UQCRH, LUC7L3, MRPL1, LSM3, LSM1, UQCC2, RPS7, GTF2H5, SRSF5, MRPL2, RPL23

Column: 41467_2025_59427_MOESM4_ESM.xlsx-GOBP_down_KOvWT-Unnamed_26
Genes (29): RPL23, NDUFA2, SRSF7, EXOSC1, GTF2F2, GEMIN6, MTRF1, BRIX1, UQCRHL, PSMA5, PABPC4, EIF4E, SRSF10, RTRAF, MRPL40, ZC3H15, MRPL1, PSMB1, RPS24, RIOK2, SRSF5, RPL19, TMEM126B, SNRPF, UTP6, SRPK1, RPL22, DNAJC8, RBX1

Column: 41467_2025_59427_MOESM4_ESM.xlsx-GOBP_down_KOvWT-Unnamed_27
Genes (26): HNRNPD, NDUFS5, GTF3A, NDUFA1, EIF4E, RBMX, SNRPE, RIOK1, MRPL1, SNRPC, NUP37, RPL21, PABPC4, CDK2AP1, NOP58, CHCHD1, HNRNPC, RSL24D1, MRPL40, SRSF7, PSMA3, MRPL44, RPL19, RPL22, H2BC12, NDUFAF1

Column: 41467_2025_59427_MOESM4_ESM.xlsx-GOBP_down_KOvWT-Unnamed_28
Genes (27): NUP37, SRSF7, UTP15, HNRNPM, NDUFC2, MRPS18B, CHCHD1, RPS7, RPL22, CYCS, MRPL40, PSMA5, KIN, RPL26L1, SNRPA1, VARS1, RAN, PSMA4, NDUFV2, SRSF6, WDR75, SNRPF, RBM11, SSB, EXOSC3, SSBP1, MRPS22

Column: 41467_2025_59427_MOESM4_ESM.xlsx-GOBP_down_KOvWT-Unnamed_29
Genes (24): TEFM, NDUFC1, H2BC13, SMNDC1, RPL21, NOP58, NUP37, CHCHD1, RPS24, DDX39B, UTP11, SNRPF, RWDD1, THOC1, MRPS23, NDUFAF1, SRSF5, SRSF7, MRPS18B, SFPQ, ZC3H14, MRPS22, MRTO4, PSMA1

Column: 41467_2025_59427_MOESM4_ESM.xlsx-GOBP_down_KOvWT-Unnamed_30
Genes (20): NDUFAF7, MRPS18B, NOVA1, MRPS23, UTP6, PSMC1, SNRPC, NIP7, SRSF5, PSMA3, RARS1, ZCCHC8, NDUFV2, SRSF10, EXOSC1, MRPS22, UTP4, MRPS21, NIFK, DDX39B

Column: 41467_2025_59427_MOESM4_ESM.xlsx-GOBP_down_KOvWT-Unnamed_31
Genes (18): AGO1, THOC2, RPL21, RPS7, UTP4, NOVA1, MRPS23, MRPS21, H2BC15, DARS1, MALSU1, DNAJC8, DHX9, SRSF6, PSME4, COA6, NDUFS5, MRPS18B

Column: 41467_2025_59427_MOESM4_ESM.xlsx-GOBP_down_KOvWT-Unnamed_32
Genes (15): HNRNPD, RPS7, UTP11, RSL24D1, SNRPC, MRPL43, NDUFAF4, RPF2, CSTF3, HNRNPA2B1, IMP3, MRPS18B, PSMA4, MRPS21, MRPL47

Column: 41467_2025_59427_MOESM4_ESM.xlsx-GOBP_down_KOvWT-Unnamed_33
Genes (15): THOC7, TMEM126A, SRSF6, MRPS21, HNRNPD, MRPL48, MRPL47, PSMA1, EXOSC9, RPL23, MRPS18C, UTP11, SNRPG, SF3B6, IMP3

Column: 41467_2025_59427_MOESM4_ESM.xlsx-GOBP_down_KOvWT-Unnamed_34
Genes (17): RPL23, SRSF7, HNRNPD, UTP4, PSMC1, EXOSC8, MRPL21, MRPL47, MPHOSPH10, PABPC4, MRPL48, DARS1, MRPL43, RPL22, SRSF1, RPS20, NDUFAF2

Column: 41467_2025_59427_MOESM4_ESM.xlsx-GOBP_down_KOvWT-Unnamed_35
Genes (15): MRPL21, WDR75, MPHOSPH10, MRPL43, IMP3, RSL24D1, MRPS18C, ZCCHC8, NDUFAF3, RBMS1, RPL22, MRPL48, PSME4, U2AF1, RRS1

Column: 41467_2025_59427_MOESM4_ESM.xlsx-GOBP_down_KOvWT-Unnamed_36
Genes (16): MRPS18B, WDR12, RPL23, HNRNPC, PCBP1, MRPL21, ASF1A, MRPL43, MRRF, LUC7L3, DHX9, MRPL44, TMEM126B, RPL14, WDR75, MRPS18C

Column: 41467_2025_59427_MOESM4_ESM.xlsx-GOBP_down_KOvWT-Unnamed_37
Genes (16): RPS24, MRPL22, MRPS18C, NDUFAF1, BYSL, CSTF3, RBMX, MRPL44, RBMS1, TRA2A, DDX39B, HEATR3, WDR12, TMA7, MRPL21, RPL22

Column: 41467_2025_59427_MOESM4_ESM.xlsx-GOBP_down_KOvWT-Unnamed_38
Genes (13): FARSB, MRPS18C, NUP50, MRPS21, RRP36, SLC25A33, MRTO4, MRPL22, RP9, WDR75, MRPL44, SNRPB2, SF3B6

Column: 41467_2025_59427_MOESM4_ESM.xlsx-GOBP_down_KOvWT-Unnamed_39
Genes (13): MRPL53, MRPL44, MPHOSPH10, BYSL, EXOSC3, MRPL22, MRPS18C, SNRPA1, SRSF1, DNAJB11, WDR12, POLR2H, MRPL47

Column: 41467_2025_59427_MOESM4_ESM.xlsx-GOBP_down_KOvWT-Unnamed_40
Genes (12): BYSL, MRPL43, HNRNPA1, MRPL50, ESF1, SRSF3, MRPL53, LYAR, SNRNP48, MRPL22, U2AF1, AGO1

Column: 41467_2025_59427_MOESM4_ESM.xlsx-GOBP_down_KOvWT-Unnamed_41
Genes (12): PPIG, NSA2, HNRNPA2B1, RBMS1, DCAF13, SRSF10, PCBP1, MRPL50, DARS1, MRPL53, MRPS9, RPS24

Column: 41467_2025_59427_MOESM4_ESM.xlsx-GOBP_down_KOvWT-Unnamed_42
Genes (10): MPHOSPH6, SNRPF, SRSF5, MRPS9, SMNDC1, MRPL50, EXOSC1, TRA2A, MRPS18C, MRTO4

Column: 41467_2025_59427_MOESM4_ESM.xlsx-GOBP_down_KOvWT-Unnamed_43
Genes (9): MRRF, SNRPB2, MRPS9, RPL19, SRSF5, WARS2, SRSF6, POLR2K, MPHOSPH10

Column: 41467_2025_59427_MOESM4_ESM.xlsx-GOBP_down_KOvWT-Unnamed_44
Genes (8): AIMP1, MRRF, HNRNPC, NOP58, ABCE1, HNRNPA3, ESF1, POLR2H

Column: 41467_2025_59427_MOESM4_ESM.xlsx-GOBP_down_KOvWT-Unnamed_45
Genes (8): INTS8, GARS1, HNRNPA1, MRRF, PPIL1, NPM1, RPS24, SRSF7

Column: 41467_2025_59427_MOESM4_ESM.xlsx-GOBP_down_KOvWT-Unnamed_46
Genes (7): UTP6, PPA1, NUFIP1, RPS24, MPHOSPH6, CPSF3, SRSF10

Column: 41467_2025_59427_MOESM4_ESM.xlsx-GOBP_down_KOvWT-Unnamed_47
Genes (6): SMNDC1, RPS20, CWC15, KGD4, MPHOSPH6, NOP16

Column: 41467_2025_59427_MOESM4_ESM.xlsx-GOBP_down_KOvWT-Unnamed_48
Genes (5): MRPL18, POLR2K, UTP4, RPL22L1, MAGOHB

Column: 41467_2025_59427_MOESM4_ESM.xlsx-GOBP_down_KOvWT-Unnamed_49
Genes (5): WDR12, LSM5, SRSF1, CHTOP, ABCE1

Column: 41467_2025_59427_MOESM4_ESM.xlsx-GOBP_down_KOvWT-Unnamed_50
Genes (5): HNRNPA3, MRPL22, LSM3, TARS1, U2AF1

Column: 41467_2025_59427_MOESM4_ESM.xlsx-GOBP_down_KOvWT-Unnamed_51
Genes (6): LSM2, BYSL, MRRF, PPIL1, SRPK1, MRPL13

Column: 41467_2025_59427_MOESM4_ESM.xlsx-GOBP_down_KOvWT-Unnamed_52
Genes (6): HNRNPM, LSM2, HSPD1, RSL24D1, CPSF3, MPHOSPH10

Column: 41467_2025_59427_MOESM4_ESM.xlsx-GOBP_down_KOvWT-Unnamed_53
Genes (6): ESF1, RPS24, CWC15, ATXN1, HNRNPM, PHF5A

Column: 41467_2025_59427_MOESM4_ESM.xlsx-GOBP_down_KOvWT-Unnamed_54
Genes (6): PHF5A, NOVA1, ABCE1, RPL26L1, RPL14, MAGOHB

Column: 41467_2025_59427_MOESM4_ESM.xlsx-GOBP_down_KOvWT-Unnamed_55
Genes (6): NOVA1, POLR2H, FARSB, RPS24, HNRNPA2B1, LSM5

Column: 41467_2025_59427_MOESM4_ESM.xlsx-GOBP_down_KOvWT-Unnamed_56
Genes (5): HNRNPA2B1, RAN, HNRNPD, EIF4E, GTF2H5

Column: 41467_2025_59427_MOESM4_ESM.xlsx-GOBP_down_KOvWT-Unnamed_57
Genes (5): POLR2K, HNRNPD, RBM41, LSM3, RPL26L1

Column: 41467_2025_59427_MOESM4_ESM.xlsx-GOBP_down_KOvWT-Unnamed_58
Genes (5): MPHOSPH6, RPL19, RBM41, LSM2, SNRNP48

Column: 41467_2025_59427_MOESM4_ESM.xlsx-GOBP_up_KOvWT-Unnamed_8
Genes (37): NGFR, ZNF573, SEMA6B, CLIC4, CDKL5, NLGN2, CAMK2D, BMPR2, STARD13, DMTN, TRIO, EPHB6, RAB3A, MESP1, TUBA1B, LHFPL4, CARD10, ATN1, ZNF496, IDUA, MAML2, HDAC5, DPYSL4, DYNC1H1, TGFB1, PLK3, POLR2M, EPB41, ABCA2, HEYL, MARVELD3, MPP2, SRPK2, CNTFR, COL18A1, SMAD2, FOXI3

Column: 41467_2025_59427_MOESM4_ESM.xlsx-GOBP_up_KOvWT-Unnamed_9
Genes (44): TRIO, CDKN1A, MYO10, NLGN2, DAB2IP, ACHE, SUN2, IDUA, TENM4, BRSK1, PCLO, MAML2, KDM5C, FBXW11, IKZF3, IRS1, ARHGDIA, ZBTB21, BMPR2, APOE, RORA, LAMA5, DPYSL5, KDM5A, HECW2, MAST3, ABCA2, HIP1, PANK3, CDT1, TNC, SGMS1, SRC, SPTBN4, TGFB1, MOSPD3, TNKS, SBK1, GPC1, CDKL5, NOTCH1, TGFBR3L, SMAD4, SH3BP1

Column: 41467_2025_59427_MOESM4_ESM.xlsx-GOBP_up_KOvWT-Unnamed_10
Genes (44): ELK3, ARHGAP1, NRXN2, HK1, NGFR, TNKS, KDM5C, UBE2L6, GALNT2, BACH2, EPHB2, MESP1, LDB1, STK10, TGFB1, ARHGDIA, PTPRM, NOTCH1, GPC1, FBXW11, FOXI3, SRC, SEMA3E, MARVELD3, HOOK2, SHANK3, TLE6, BRSK1, ARHGEF12, PLEKHG5, NDE1, CRADD, MICAL2, SMAD4, DPYSL2, LAMA5, DAB2IP, CDC42BPG, CLSTN2, CAMK2D, VPS4B, NLGN2, ITGA2B, SDC3

Column: 41467_2025_59427_MOESM4_ESM.xlsx-GOBP_up_KOvWT-Unnamed_11
Genes (44): DAGLA, MAML2, EPHB1, LAMA5, ARID3A, CLSTN3, SEMA4B, SYNE3, HSPB1, ENPP2, ZNF609, PNCK, TNC, SHISA7, CITED2, INSIG1, LIMK1, SALL1, CRMP1, THRA, EPB41L3, BSN, GPC2, BMPR2, KIF5A, TBX20, TNFAIP3, TMOD2, RPS6KA5, NEDD4L, LOXL4, TGFB1, ZBED3, PSEN1, NOTCH1, NR4A3, CDC42BPG, SRC, STC1, ELK3, ATN1, CDC42EP4, SDC3, STK10

Column: 41467_2025_59427_MOESM4_ESM.xlsx-GOBP_up_KOvWT-Unnamed_12
Genes (41): SHANK1, CGNL1, PRKCA, SRC, ARRB1, SALL1, ZBTB21, L1CAM, TSKU, KIF1A, RORA, PML, EEF2K, PRDM11, ARHGEF17, PLXNA2, DYRK1A, CITED2, PLOD3, MYO5A, LDB1, GPC2, TNKS, RAB3A, ARAP3, RPS6KA5, DAB2IP, SHISA7, GUSB, LGALS1, EIF2AK3, ITGA3, LIMK1, SLIT3, LOXL4, PAFAH1B1, COBL, TPPP, MAP6, ZNF609, EPPK1

Column: 41467_2025_59427_MOESM4_ESM.xlsx-GOBP_up_KOvWT-Unnamed_13
Genes (40): DYRK1B, THRA, CTSH, CDC42BPB, LIF, FITM2, PTPRM, TGFBR2, STC1, SHANK1, LMCD1, FLNA, ZBTB21, MAP6, PLOD3, STMN4, ZNF703, HIPK2, RORA, CSPG5, MAST3, ATN1, KNDC1, PLEKHG5, CAMKV, GLI2, BASP1, RPS6KA5, ARHGAP1, STYXL1, SDK1, MAP3K9, DYNC1I1, IRS1, PTPN23, SORBS1, KIF1A, NFATC4, AGRN, NOTCH1

Column: 41467_2025_59427_MOESM4_ESM.xlsx-GOBP_up_KOvWT-Unnamed_14
Genes (37): ING4, MARVELD2, MACROD1, CSPG4, SRC, UBE2L6, SEMA3E, VLDLR, GNAI1, SALL1, CREB3L2, TJP2, SALL2, CITED2, LTBP4, SLC9A1, EPHB2, CDC42BPB, WAS, THSD4, ARHGAP1, LMTK2, DPF1, ADCY7, STX1B, CSNK1A1, SLC5A3, IKZF3, PTPN23, DYNC1I1, RPS6KA2, GPC6, SORBS1, APOE, MAPT, ELK3, PAFAH1B1

Column: 41467_2025_59427_MOESM4_ESM.xlsx-GOBP_up_KOvWT-Unnamed_15
Genes (37): MCC, VLDLR, GUSB, PRKACB, DYRK1A, ACER2, MAP3K9, HDAC9, CDC42EP1, ARAP3, SEMA4F, GALNT2, MYOM2, NKD1, CREB3L2, RIMS3, BACH2, PIAS4, ZBTB21, HSPG2, LTBP2, CELSR1, NR2F2, LBH, ADAMTS2, TNFAIP3, SEMA3E, ING4, DPF1, RHOC, LZTS1, L1CAM, SH3BP1, RTN4, MAP3K10, RELA, PRKCA

Column: 41467_2025_59427_MOESM4_ESM.xlsx-GOBP_up_KOvWT-Unnamed_16
Genes (33): JUNB, MARVELD3, SIPA1L3, SALL1, TTBK2, HIF1A, EIF2AK3, TLE2, CREB3L2, EPHB2, DPF1, CDC42BPB, SCUBE1, PARD6A, VLDLR, DYRK1A, NTN1, PDK1, PLXNA4, TNNT1, ARHGAP35, IRF2BPL, PRKCA, ARAP1, TFDP2, ADAMTS2, CELSR1, AGRN, MCC, ELK3, FOXO1, PRKACB, BMP7
